Paper: PMC11140126
Source: Rummagene, which extracts columns of genes from supplementary tables. Genes are given as human symbols even where the study used another organism, and not in the table's order.

Column: Table1.docx-5-Gene
Genes (94): ABCB1, VEGFA, SYK, MTOR, IRAK1, BCL2L1, TSC2, TP53, GAS6, SOX2, STAT3, JAK2, FLT3, NGF, MAST1, CSF1R, BTK, CCN2, PTPN6, MAPK1, MCL1, MAP2K7, FGFR1, RET, PIK3CD, HIF1A, FLT4, S100A9, JAK1, PTEN, CYP3A4, TYK2, NTRK1, FGF2, CRKL, CD274, CBL, NANOG, ETV1, PRKAA1, KDR, ERBB2, CD8A, CYP1A2, BCL2, KIF5B, CDK4, HGF, KAT6A, POU5F1, TEK, RAF1, CYP3A5, EGF, HIGD1A, MAPK8, FLT1, AIF1, AXL, PTH, BRAF, KIT, MAPK14, IGF1, TIGIT, EGFR, CSF1, SHMT2, CYP1A1, JAK3, PDGFRB, PKN1, PDCD1, SLC25A11, AKT1, ABCG2, MET, ROS1, TGFB1, VHL, NFKB1, PARP1, MKI67, NFE2L2, PDGFRA, GFAP, VEGFC, SLC7A11, CDKN1A, NTRK2, AAK1, JUN, NPM1, TNF
